Paper: PMC11941679
Gene lists read by software from the paper's tables and supplementary files (Rummagene). Names were converted to human gene symbols, whatever the organism studied; row order is not kept.

Column: cancers-17-01029.nxml-Table_3-Gene
Genes (9): RET, SDHA, VHL, TMEM127, MAX, SDHC, SDHB, NF1, SDHD

Column: cancers-17-01029.nxml-Table_3-Syndrome_Name
Genes (7): VHL, SDHAF2, SDHB, SDHC, SDHA, SDHD, NF1
